Paper: PMC5995233
Source: Rummagene, which extracts columns of genes from supplementary tables. Genes are given as human symbols even where the study used another organism, and not in the table's order.

Column: oncotarget-09-25826-s006.docx-0-Gene
Caption: via the xO assay for known amplifications or losses previously reported in the literature (**Supplementary Table 5**)
Genes (9): CCND1, ERBB2, FGF3, BRAF, MET, MYC, MYCN, MYCL, AKT1

Column: oncotarget-09-25826-s002.xlsx-Table_1-Unnamed_1
Caption: Here we present a validated, NGS-based oncology assay that interrogates 1,711 cancer-related genes (**Supplementary Table 1**)
Genes (1703): ERBB3, RUVBL1, CARD6, HR, MYD88, CYP2B6, CES1, TBC1D12, FOXQ1, SETD5, RNF43, TLK2, IL20RA, EZH2, TRAF7, CCND3, PRDM9, MXD1, AKAP9, MLH3, HOXD4, WNK1, TIE1, TRAF2, IKZF1, MITF, BBC3, SPRY2, NEK9, NEK4, MEF2B, PHLPP1, CYP17A1, MAP3K19, BRPF3, IL20RB, BRD2, RSPO3, G6PD, SSTR1, NUTM2F, CBFB, CTSS, PHF8, ELK4, FGFR4, FSHR, BACH1, CBLC, CYP2C19, PPP2R1B, ELK1, CEBPD, SSTR4, ALKBH6, POU5F2, MYOD1, TFE3, FUS, NRG4, SMARCD3, IL2RG, POU5F1, KLF12, TBX2, NR0B1, IL15RA, SDHD, TAOK2, EXT1, SMC5, NOTCH2, KAT5, RUNX1, FGF14, ELF5, CBX6, CCNL1, VEGFD, NCOA2, PTPN2, FOXO3, CD80, AFF1, ZBTB5, EPHB1, SMAD2, SUV39H2, DSG2, MET, NRG1, ERBB4, IDH2, CD274, SLC47A2, GLIS1, SOS1, BDNF, SLC47A1, SETDB1, DICER1, RHEB, KMT5A, PTPRK, TPTE2, PRKACA, SP140, PAX4, ETV6, FBN1, IL5RA, SLC22A3, CHD9, BARD1, AFF3, HSP90AA1, SMC6, GAB2, DACH1, FH, SS18L1, SS18, PTK2B, GRIN2A, PAX2, HNF1B, ADGRL2, MAP4K1, IL23R, TNK2, CYP1A2, FGF22, PRKN, KAT8, RBM14, TFEC, ECT2L, GATA2, PEAR1, RBM10, BRD3, PTPRM, RNF213, KMT2E, EPHB3, TGFBR1, SP3, AKT2, TERF1, ARID5B, PRLR, USB1, ELF4, VGLL3, EZH1, NFIC, IQGAP2, PIK3C2B, CBL, TGFA, KDM5D, ESPL1, BCORL1, ESR1, EPHA1, SULT1A1, PRDM13, INPP4B, MAD2L1, HTR2A, PATZ1, CSNK1D, IL17RB, ETV2, FOXA3, POT1, FER, LTK, DHFR, FADD, TNK1, PPARD, HDAC9, MAPK8, IL3RA, ERG, CYP2C8, ZNF423, SMAD4, MCPH1, RAD52, PIK3R1, ZNF521, WNT8A, COL3A1, KDM3A, MED29, SRMS, PRKACB, ETS2, PAK4, NCOA1, E2F5, PAX9, CYP21A2, LMTK3, RARB, PRDM14, CHD7, PSEN2, BRWD3, HES4, MAPK6, WNT6, DSC2, MYBL2, PCSK9, KDM5A, SETD3, LMO7, CDKN3, FOS, PRRX1, GFI1B, PAK3, CBX1, NSD1, KDM7A, SSX3, PIK3C2A, SETD9, SETD7, CKS1B, ROCK1, IL6ST, TET3, PGR, MERTK, BCL11B, VGLL1, MAP3K15, UBE2D1, FAT2, JUNB, ASXL3, WNT5A, MLLT10, PKHD1, RAB25, ACVR2B, TYK2, MAMLD1, SMC4, ARFRP1, MRTFA, PHF2, SSTR3, ESCO1, INSR, FOXM1, DEK, PRDM1, SMAD7, MLLT11, EGF, TGFB2, GLI2, ZMYND11, CD40LG, MAP2K6, PMAIP1, SPRY3, ID4, NTRK3, STK4, KLF4, CDK11A, PPP2R2B, APC, ESR2, HDAC6, MAPK3, ARNT, FLT3LG, RAD50, RPTOR, PRDM15, KAT6A, USP9Y, OLIG2, DMXL1, HOXD13, CRHR1, STAT1, DPYD, KHSRP, HOXC13, NR3C2, IL2RA, SLC26A3, SMARCB1, CDC6, FBXO8, KMT2D, PAK5, GUCY1A2, ATAD2, CDC25B, CTNNA3, KMT5C, FOXO1, CREB3L4, MAP2K5, TAOK1, GSK3B, GRB10, IL1R2, HEY1, BCL3, AURKA, KDR, PARP2, H1-4, IL2RB, DYRK2, YWHAH, PRMT3, FGF20, CHD2, LEF1, NUTM2B, PRKCI, IL17RC, SHC2, CARD11, SPRED3, AFF2, ETS1, FGFR3, ASCL1, ICOS, PPP2R1A, IL21R, IL7R, MAST2, CDH7, UBE2D2, KLF8, PDGFA, PHF1, PAX5, ARID1A, PTPN11, CDX1, ZNF639, PRDM11, FOSB, IL22RA1, UBE4A, SGO2, CHD3, CDK9, SETBP1, TLR1, TMPRSS2, CHIC2, POR, PTGS2, ARHGAP26, BUB3, SLC15A2, NPM1, IQGAP3, CYP2A6, NPPB, CSF1R, NFIB, AMER1, ICOSLG, RXRA, EIF1AX, FAT4, IRS4, NKX2-4, CHEK2, WNT10A, CCNB3, PRSS3, EED, UHRF2, VHLL, HDAC7, ITK, FANCI, PMS1, DDIT3, NOTCH1, GRM3, SETD4, MDM2, PSPN, ABCC2, DBH, EHF, RIPK3, RAP1GDS1, HOXD3, CCN4, FGF21, ADGRA2, RIT1, CUL3, STAT3, UGT1A4, CBX2, YWHAB, NFATC1, KMT2B, ASXL1, ZNF607, IL13RA1, CNOT3, RAB23, IL12RB2, KCNQ1, CYLD, ERCC5, ZNF384, TAL2, DCUN1D2, MYCN, BCL2L11, SMO, PICALM, NFATC3, DNM2, HDAC1, NOP10, GSK3A, WNT5B, TOP1, PPARG, ATAD2B, TFG, TLR4, RELA, MOS, JAK2, TENM2, PRMT1, NKX2-8, CDK7, MAP3K12, SOX10, CSF3R, FGF2, TSC1, NIPBL, ZRSR2, TCF3, PEG3, SMARCA4, XBP1, HDAC5, RBM15, NCOA3, YWHAZ, TXK, MYH11, SPEN, MAGED1, EPHB6, SET, HIF1AN, APOA1, GPC3, CARD10, PAK2, SDHA, PLK3, CBFA2T2, YY1, BUB1B, ELP3, TLK1, MPG, TFEB, MAML2, PDGFC, HNRNPA3, CACNA1C, EPHB4, EPHA8, MBD3, LSM1, FANCE, HSD11B2, DDX5, CTNNA2, WNK4, TCF4, MOB1A, PTPRQ, ZBTB7B, SMC1B, JUND, NF1, FOXO4, POU2AF1, KCNJ5, CTNND1, MCL1, WNT9A, SBDS, CNKSR1, EXT2, KMT5B, ZBTB20, IFT54, SF3A1, RHOH, GNA11, NR3C1, CSNK1E, FOLH1, SSTR2, HLF, KITLG, POU2F2, PRKDC, FGR, DNMT3B, NQO1, ING4, GRK5, RPS6KB2, IL3, MAP3K1, VKORC1, NFKBIB, LGR6, TLX3, GRB2, WASL, FLT4, FGF11, HAX1, MAPK15, PMS2, HOXA13, PIK3R4, TOP2B, TP63, DNMT1, HRAS, MGMT, SGO1, WNT7B, NSD2, SPI1, TRAF3IP2, FRS2, SUZ12, UHRF1, CBFA2T3, ARX, ESRRA, BRD7, DDR2, KMT2A, NCOR1, CDK19, TP53, VTCN1, CBX5, IL11RA, CHEK1, ERCC4, EPGN, JARID2, CBX3, PLAG1, TSHR, CYP2R1, BRD8, PBX1, EREG, ACSL6, CDK16, IL18RAP, RAC2, PBX3, TRIM33, MAF, GLI3, HOXA9, DVL3, DACH2, CRK, NEK1, DOT1L, FLT3, TCF7L1, SOX17, EHMT1, MECOM, BIRC5, PDK1, MYL3, ZEB2, DAXX, ERBB2, STAT6, NRG3, TCL1A, TMEM127, IRAK1, HES2, CES2, NEK6, MEN1, FOXL1, TEF, CRTC1, MAFB, UBE2D4, GFRA4, SOCS1, CDC73, HMGCR, NKX2-3, FGFR1, MED12L, SHH, EGR1, TBX3, BRD9, NTRK1, VAV3, TCF7, MAPK1, BCOR, CBX4, FES, COPS3, TCF12, TRIM66, PLAGL1, RPL5, NUMBL, KMT2C, SRC, CHD1L, MSH6, NFKBID, CREB1, PIK3R2, MPL, GHR, TET1, JAK3, PARP4, SMARCA2, DSP, MLH1, CDK10, PTCH1, AXIN2, PNRC1, HTR1A, CDK13, FKBP10, SOX8, EHMT2, NUTM2G, BRD1, FGF1, MAPK9, MYLK, ABL2, CACNA1S, BRAF, MAP3K4, VEGFC, STYK1, RYR2, AIP, MAD2L2, TEAD1, CHD4, PTK2, TBX22, E2F7, HLA-A, FGF17, ELF1, HBEGF, FBXW11, FGF5, TRIB3, MAP4K2, HSD3B1, PTPRF, MAGI2, WRN, SSX1, NSD3, KDM8, MAPK14, JAZF1, BAZ2B, TWIST2, NRIP1, WNT10B, SETDB2, AHR, RIPK4, MAP4, SLC6A3, MUSK, WNT9B, VEGFB, SFRP1, LMO1, ABCG2, PTPRR, ELF2, GFI1, ARHGAP35, SGK1, YWHAQ, HOXC11, HOXA11, RAD51C, SKIL, ZNF703, MBD1, RAD51D, CTCF, RARG, FGF6, PRDM5, PAX7, NOTCH4, CCND2, DNMT3A, RUNX1T1, ETV7, FGF3, SMAD6, SOX1, WNT1, BCL7A, KDM1B, NBN, SAV1, CLIP1, LDLR, ETV3, SMYD4, NKX3-1, NR4A1, PBX4, FBXW7, BRIP1, PLK1, TEAD4, NCK2, ERCC1, WNT3, LMNA, CUX1, TLX2, PTGIS, SKP2, TLX1, KDM5C, NKX2-6, XIAP, GREM1, IL1R1, NUTM1, SETD1B, NFKBIA, BAZ1A, ESCO2, NFKB2, TLR6, TENT5C, AREG, KEAP1, AKT1, BAX, PLCG1, IKBKB, ARNT2, ARPC1A, CUL4A, CDKN1A, CSK, EPCAM, CDH10, ETV1, CD40, NUMB, FANCC, RSPO2, PRMT2, SMARCA1, TBL1XR1, HLA-B, ZNF668, RAD54L, PIK3CD, HGF, MYL2, POU5F1B, PHOX2B, NONO, RHOB, ZCCHC7, TYRO3, PHOX2A, DDB2, GATA3, BCL2A1, TNFRSF17, DCUN1D1, STK3, JUP, CHIC1, MIPOL1, LYL1, TRAF1, MAP2K4, HES1, FANCB, MID1, HEY2, CDK14, FOSL2, ARPC1B, KAT7, NR4A2, TPTE, MAPK11, NT5C2, GALNT12, ADGRL3, BTK, FANCL, CHUK, PTCH2, NF2, HDAC10, IHH, REL, CIITA, VAV2, TBL1X, FANCD2, EPHA2, PDCD1, TRAF3IP3, PRMT8, PRSS1, TNFAIP3, ATM, STAT4, CTNNB1, MED12, SETD2, SRGAP3, STAG1, BCL9, FOXN3, GRK4, FASLG, HDAC2, NRG2, ZNF217, XIRP2, ERCC3, KAT6B, ZBTB16, LYN, EXTL1, TBP, FEN1, PTGS1, GATA6, LRP5, ING1, FLCN, RAD51, SKI, VHL, LATS1, GTPBP4, BRDT, CDH5, NRAS, BAZ1B, WNK2, SSTR5, SOX2, SMAD9, ADRB1, KIF1B, BMI1, NEK11, JMJD7, CALR, ACE, TNNT2, RRM1, CCNE1, CEBPE, FGF7, FLT1, NHP2, ROS1, RECQL4, CDKN1C, SMYD5, CACNB2, CYP2C9, MALT1, CREM, FGF13, MAPK12, TOP2A, PAX8, MINK1, PTPN21, XPO1, IKBIP, LGR4, CREB3L1, KDM4D, MAP2K1, U2AF1, SOX21, MSH4, SYK, IKBKE, ABCB11, COMT, LMTK2, BRPF1, ETV5, ID1, CDH11, SETD6, TRIB2, MAP3K8, SMARCC1, MAML1, ASCL4, BLM, CDKN2B, BID, FGF19, G6PC3, BRCA2, POU6F1, INSRR, BIRC3, MAP3K11, ODC1, YAP1, PRDM16, BCAR3, HDGF, WNT2B, CADM2, SH3GL1, EPOR, PAK6, SMYD1, MAP2K3, STAT5B, MYBL1, PDPK1, NTF3, BTRC, FBXO11, TRIM24, RIPK1, GLCCI1, SSX2, FANCM, RHOT1, SF3B1, CARD8, JMJD6, SMARCD2, NPR1, PPARA, PRDM8, LRP6, BTG1, TLR9, ALOX12B, BCL6, TNKS, RBMX, TMEM43, NCOR2, CD79B, CRTC2, RYK, UGT1A1, PLK4, PHIP, RNF40, SP140L, RUNX3, ABI1, BTG2, AXL, MTOR, CDKN2A, FGF10, TRIB1, CCNE2, MNX1, GPS2, ADRB2, ATF1, CD1D, ACTC1, KDM2B, ZBTB33, CSF1, TRIO, FOXG1, PRF1, KLF5, CTSL, HMGA1, CBX8, PKP2, MAP3K7, ROCK2, SPRED2, FOXA1, CDK3, NUP214, GLI1, LHCGR, ID3, JMJD4, GNA13, LIFR, PTTG1, KAT2A, STAT2, GOT1, ABCA1, BLK, SOX3, FOXL2, TAF1L, BCL2, MYBPC3, ABRAXAS1, STK11, IGF1, ACVR1, EGFR, PARP1, CDH1, TERT, MAPK10, PLAGL2, PRMT5, MAP4K5, BUB1, ZC3H7B, SOX9, IL17RA, PRKD1, ACVR1B, MST1R, CDC25C, FYN, MATK, SPIC, E2F1, SMAD1, AKT3, NUTM2A, IRS1, ELOC, BLNK, PBRM1, CYP4F2, PAX1, PRKAR1A, ITPKB, MAP4K4, NCK1, NFKBIZ, CDK11B, BTC, PIK3CA, ZNF750, PTPRD, UBR5, PIM2, SDHB, CARM1, EML4, MAP3K6, HOXD11, MAP3K14, TWIST1, GLIS2, MOB1B, NUP98, SAMD9, ARID2, TCF7L2, CBLB, SMAD5, ASH2L, SMCHD1, IQGAP1, CUL4B, RELB, ARTN, CDH2, PAX6, ABL1, TSHZ3, BCR, SLC19A1, RAF1, NOTCH3, EBF1, CDX2, PTPRT, PDGFB, BCL2L1, STAT5A, SH2B3, PDGFRA, TLR2, BTG3, BRD4, CDKN1B, SMARCD1, WNT16, CHD6, USP9X, GABPA, BMPR1B, TAOK3, RAC1, MAP3K2, ASCL5, RBMXL1, DOCK2, ROR2, SPOP, SCN5A, PRPF40B, ADAMTS20, ASCL3, DIAPH2, IL22RA2, MYC, PSEN1, ABCB4, SMAD3, FGF23, VAV1, SLC22A2, FOXP2, OSMR, SMC2, FKBP9, TMC8, SFPQ, PRCC, CDK2, CDK17, IL10RB, RYR1, ROR1, CTLA4, AXIN1, RBMXL2, HCK, MYH7, YWHAE, PRPF6, IL9R, TNKS2, EPHA4, MAP3K5, IGF2R, RICTOR, PTPRG, PAX3, ETV3L, CDK20, CECR2, MAP4K3, SUV39H1, NEK3, MAP3K13, SHC4, CHD5, TSC2, DDX6, TAF1, KDM5B, NLRP1, PPP1R1C, MTAP, ZC3H12A, MGA, PIK3C3, CTNNA1, PDGFD, FAT3, GRM8, E2F3, NGF, CDK8, EPHA5, TRIM28, BPTF, HNF1A, SLCO1A2, MAP3K9, VGLL4, HLTF, INHBA, SHC1, ZC3H12D, CDC14A, FAT1, PDGFRB, SKOR1, DNMT3L, DDX3X, NAT2, BAZ2A, HOXC10, CBX7, ETV4, WT1, APEX1, SPOPL, GAB1, AR, FOXP1, IGF1R, CYP2J2, MUTYH, HMGA2, CASP8, WNT4, NFE2L2, CENPE, MAX, WNT3A, PERP, PTPRC, WNK3, MYCL, GGCX, CD44, SMURF2, KAT2B, CCDC6, CD70, ALK, PBX2, ADAM17, BAG4, LCK, HSPBAP1, FGFR2, PTK7, EPHB2, TAF15, CDK15, SYNE1, HIF1A, SF1, IKZF2, GPC5, NRTN, GDNF, ZAP70, MTDH, FANCF, KRAS, E2F6, FGF18, UBE2D3, JUN, MLST8, APH1A, LZTR1, IL18R1, KDM6B, JADE1, SMC1A, DHH, MLLT6, DIS3, CDK12, NAB2, PIK3R3, BABAM1, CCND1, ASXL2, CDK4, PTK6, PRDM6, MAPK4, POLD1, EGR2, WNT7A, MAK, BCLAF1, SLC6A4, PAK1, BIRC2, NKX3-2, PIK3CB, CDK6, IRF4, CEBPB, ASPSCR1, CD28, MAML3, RAD51B, PHB1, ASCL2, PRKAR1B, RBPJ, GID4, FGF8, NCOA4, DRD2, NFKBIE, SP110, PTPRB, SLCO2B1, WWTR1, SHC3, CDK1, PRSS8, GLIS3, PRRX2, SH2D1A, RPS6KB1, SHOC2, PGF, RET, TGFBR2, HELLS, CRBN, DDR1, MAP3K3, PAXIP1, GNRHR, SDHAF2, STK36, AJUBA, IL12RB1, NFATC2, IKZF3, LGR5, ACVR2A, KDM1A, ELANE, AURKC, ABCG1, MC1R, RASA1, CDK5, PALB2, CRKL, FLI1, HDAC4, CDC25A, RARA, DVL1, TPM1, FUBP1, PHLPP2, KDM3B, JMJD1C, MAP3K10, FOXP4, RPN1, SLX4, UTY, ARHGAP10, MLLT1, EP300, SPIB, CDKN2C, GRB7, KCNH2, MAPK7, CTCFL, STARD3, SLC22A1, SMARCE1, SLCO1B1, LMTK1, GNAS, BRWD1, ABCB1, ARAF, U2AF2, KDM4C, PPP6C, EWSR1, ERCC2, INTS12, FANCA, GNAQ, BCL2L2, PALLD, WHR1, CIC, LEPR, ATRX, TINF2, FOXA2, TEC, CMPK1, WNT11, ABCC1, GATA1, ZFHX3, BMPR1A, WNT2, RIPK2, IL10RA, HOXD10, SMYD2, IFNLR1, DKC1, TLR5, NKX2-2, POU6F2, SMARCA5, SLIT2, FRK, HSP90AB1, ADGRB3, TP53BP1, DUSP22, POLE, BRCA1, ZNRF3, MAP2K2, RABEP1, PPM1D, PRMT7, PIK3CG, PRDM4, PIM1, YEATS4, CYP3A4, FANCG, CDC20, THPO, NEK7, CD86, EPHA3, MAOA, NR4A3, PPFIA1, SP100, ALOX5, CKS2, CREBBP, FHIT, VGLL2, SRSF2, GSTT1, RUNX2, HDAC11, ASH1L, MLLT3, CNTFR, CYP2D6, AURKB, MLF1, CD22, RAD51AP1, XPA, CEBPA, NKX2-5, APOB, BACH2, ZNF704, IGF2, PRDM2, ZMYND8, MRTFB, IRF6, SETD1A, PCBP1, CTSD, SUFU, H3C2, CYP3A5, H3-3A, MSH2, LMO2, PREX2, PTPRJ, HDAC8, MTCP1, CEBPG, FRS3, IRS2, ELP1, CILK1, DIAPH1, TLR8, SSX4, CD79A, KDSR, SDHC, TAL1, YES1, PRMT6, NEK2, ELF3, CREB3L2, NEK8, WAPL, PHF6, WIF1, ID2, NOD2, TRAF3, ARID1B, NAB1, JMJD8, CRLF2, PTEN, ACTA2, MSI2, HOXA3, NUP93, IDH1, PLK2, EPHA6, BAP1, MYB, MAST1, ZMYM3, TEK, GLA, LRRK2, PRDM10, WNT8B, NKX2-1, ERF, REC8, IRF5, FZR1, PTPN6, PRDM12, CRTC3, BCL10, MAP2K7, SLCO1B3, CAPRIN2, KDM4A, MSH3, FOSL1, TEAD2, CSF2RB, HOXA10, BMX, ATR, RPA1, PSENEN, TMC6, MAPK13, B2M, TRRAP, MST1, HOXB13, CSF2RA, TPMT, SMC3, SMURF1, NFIX, FGF12, TBX18, CDH3, TET2, RB1, DVL2, MDM4, NCSTN, RAD54B, SPRED1, EPHA7, KDM4B, PDS5A, BCL11A, PRKAG2, NEK5, FGF4, NEK10, CEBPZ, ZNF444, GATA5, KIT, TLR7, HOXB3, FAS, PIK3C2G, FOXP3, CHD1, NTF4, NFKB1, NDRG1, PDS5B, SETMAR, NFIA, ROBO2, TNNI3, TGFB1, MAU2, DIAPH3, VDR, WAS, MAD1L1, TRAF6, XPC, KDM6A, FEV, DRD1, IL4R, CAMTA1, DCC, RHOA, PRDM7, IL6R, CDH20, LRP1B, SMYD3, PML, PSIP1, TNFRSF14, HDAC3, LATS2, SOS2, FGF16, LDB1, IL1RAP, MRE11, CDC42, FGF9, H4C5, PLCG2, PDCD1LG2, NTRK2, JAK1, FKBP5, TCL1B, SPDEF, KDM2A, NFATC4, RAD21, CD276, TEAD3, STAG2, TBXAS1, XRCC2, MN1, CDK18, PIM3, EMSY, TLR10, SLC22A6, SHB, VEGFA, PLA2G2A, ELK3, DIRAS3, ZNF471, KEL, LPP, KLF6

Column: oncotarget-09-25826-s005.docx-0-Gene_A
Caption: such as MCF-7 and HCC1954 do not have complete or consensus sets of fusions (**Supplementary Table 4**)
Genes (10): ATXN7L3, GCN1, AHCYL1, MYO9B, SMARCA4, BCAS4, SULF2, RPS6KB1, ARFGEF2, MYH9

Column: oncotarget-09-25826-s005.docx-0-Gene_B
Caption: such as MCF-7 and HCC1954 do not have complete or consensus sets of fusions (**Supplementary Table 4**)
Genes (11): EIF3D, PRICKLE2, ZMYND8, RAD51C, BCAS3, MSI1, FAM171A2, FCHO1, VMP1, SULF2, CARM1

Column: oncotarget-09-25826-s005.docx-2-ARFGEF2
Caption: such as MCF-7 and HCC1954 do not have complete or consensus sets of fusions (**Supplementary Table 4**)
Genes (17): NAV1, AHCYL1, SYTL2, ATXN7L3, SULF2, ABCA5, BCAS3, USP31, GATAD2B, SMARCA4, BCAS4, BMERB1, TANC2, TAF4, MYO9B, RPS6KB1, GCN1

Column: oncotarget-09-25826-s005.docx-2-SULF2
Caption: such as MCF-7 and HCC1954 do not have complete or consensus sets of fusions (**Supplementary Table 4**)
Genes (16): FCHO1, RAD51C, FAM171A2, MSI1, GPR37L1, ABCC1, PRICKLE2, CARM1, BRIP1, CRYL1, NUP210L, PICALM, BCAS3, VMP1, CA4, ATXN7

Column: oncotarget-09-25826-s005.docx-3-ARFGEF2
Caption: such as MCF-7 and HCC1954 do not have complete or consensus sets of fusions (**Supplementary Table 4**)
Genes (7): SULF2, RPS6KB1, ADAMTS19, MYH9, ATXN7L3, BCAS4, GCN1

Column: oncotarget-09-25826-s005.docx-3-SULF2
Caption: such as MCF-7 and HCC1954 do not have complete or consensus sets of fusions (**Supplementary Table 4**)
Genes (7): MSI1, FAM171A2, DIAPH3, EIF3D, PRICKLE2, SLC27A6, BCAS3

Column: oncotarget-09-25826-s005.docx-5-ARFGEF2
Caption: such as MCF-7 and HCC1954 do not have complete or consensus sets of fusions (**Supplementary Table 4**)
Genes (8): AHCYL1, MYO9B, RPS6KB1, BCAS4, PAPOLA, TRIM37, ARHGAP19, SMARCA4

Column: oncotarget-09-25826-s005.docx-5-SULF2
Caption: such as MCF-7 and HCC1954 do not have complete or consensus sets of fusions (**Supplementary Table 4**)
Genes (9): DRG1, BCAS3, MYC, RAD51C, AK7, ZMYND8, CARM1, VMP1, FCHO1

Column: oncotarget-09-25826-s005.docx-8-SAMD12
Caption: such as MCF-7 and HCC1954 do not have complete or consensus sets of fusions (**Supplementary Table 4**)
Genes (5): PDCD1LG2, UIMC1, NSD1, PHF20L1, MRE11

Column: oncotarget-09-25826-s004.xlsx-Table_3-Unnamed_1
Caption: Consensus fusions were detected at 92% sensitivity. Those fusions contained in our clinically-actionable tier (**Supplementary Table 3**)
Genes (40): JAK2, CTLA4, PDGFRB, ABL1, TFE3, CRLF2, FLT3, FGFR3, FGFR2, ESR1, RET, PDGFRA, ALK, NR4A3, NRG1, KMT2A, NOTCH1, FGFR1, ETV6, EGFR, BCR, ERBB4, BRD4, MET, CBFB, NTRK3, ROS1, PML, BRAF, AKT3, RAF1, NOTCH2, BCL11A, RARA, CCDC6, NTRK1, BCL2, CCND1, NTRK2, TMPRSS2

Column: oncotarget-09-25826-s003.xlsx-Table_2-Unnamed_1
Caption: been designed to specifically target therapeutically actionable genes, referred to as Tier 1 genes (**Supplementary Table 2**)
Genes (130): JAK2, UGT1A1, FANCA, PML, EGFR, KRAS, IDH1, PMS2, PTEN, CTNNB1, ALK, PIK3CB, CDKN1A, LRP1B, BRD4, AURKA, PDGFRA, PALB2, TP53, NF1, JUN, CDK4, SMARCA4, RNF43, BCL2L11, ERCC1, ERCC2, MGMT, IGF2, RET, CDKN1B, MET, JAK1, NTRK3, RAD51C, FGFR3, GNAQ, AREG, PTCH1, PIK3CA, VEGFA, WT1, KIT, NOTCH1, FLCN, FLT3, BRCA1, AR, FGFR1, CDK6, RAF1, MYD88, MDM2, HGF, AKT2, CEBPA, FGF3, RICTOR, DPYD, KMT2A, MAPK1, PDGFRB, ATRX, SMAD4, NF2, SMARCB1, ARAF, PLCG2, BRCA2, RAD50, CTLA4, HRAS, TOP1, DDR2, CDKN2A, CD274, ERBB3, FGFR2, TOP2A, AKT1, IGF1R, GNA11, TSC1, POLE, PTGS2, ERBB2, ESR1, ATM, BIRC5, CSF3R, CCND1, PIK3R1, ROS1, ERBB4, RAC1, SGK1, B2M, RUNX1, VHL, IDH2, MITF, DNMT1, NRAS, EREG, FOXP3, NTRK1, BTK, STK11, BRAF, TSC2, MAP2K2, FBXW7, HDAC2, ABL1, KDR, NRG1, NPM1, PGR, EPHB4, SMO, ETS2, MAP2K1, DNMT3A, ABCB1, MLH1, HIF1A, CHEK2, RB1, MTOR, FANCC
